Paper: PMC10982569
Source: Rummagene, which extracts columns of genes from supplementary tables. Genes are given as human symbols even where the study used another organism, and not in the table's order.

Column: mmc1.xlsx-GBL_sumo_sites-Gene_names
Genes (398): TSEN34, ALPK2, H2AX, PES1, MBTD1, GATAD2A, FSBP, RSF1, CSDE1, DDX3X, SART1, DDB2, CDC42BPA, SP3, ARID2, ANKRD17, CDK1, KMT2C, RPS5, ZNF451, SUMO3, ZNF280C, TOPORS, BCLAF1, RPL8, ETV3, BOD1L1, TAF2, DDX6, KDM1A, FOXK2, RPL4, ZNF444, ZMYM4, KRR1, KIAA1586, RBM4, FANCI, IGF2BP3, HSF2, SYMPK, EIF4G3, CDC73, PBRM1, CENPC, DPF3, PNN, NUFIP2, PHIP, HNRNPC, KDM5B, RPL19, SLC3A2, ZBTB2, YEATS2, UBA2, HNRNPUL1, DNMT1, PUM1, DDX54, RPL13A, RPS6, H2BC13, ACIN1, NHP2, HNRNPM, WDR5, ARID5B, SERBP1, RBMX, RPL18A, TCF20, AASDHPPT, ZEB1, HNRNPA3, RPL7, WDR70, KRT18, RPL26, UTP3, ZNF106, PELO, SMAD4, TP73, RPL9, NUMA1, RPS15A, ZNF687, ZNF644, CCNL1, RPL38, MBIP, ZNF827, TDG, ZBTB21, BYSL, PRP4K, BPTF, BICRA, RPS8, FLNA, SUMO1, DUSP1, RACK1, H4C1, ZNF445, CBX1, MLST8, KDM2A, LRRFIP2, LEO1, PIAS1, ZBTB34, SUMO2, RSL1D1, PSMD12, PRRC2C, PABPC1, RPS14, MAP7, ESF1, ZBTB9, HIPK3, DSTN, MLLT3, CREB3L2, RASD2, UBTF, RBM14, SNIP1, OR11H6, SFPQ, PHF13, THOC3, GLYR1, TP53, SP100, UTP11, PSMD11, SMARCA5, HNRNPA0, NFAT5, BCL11B, PSMD3, EIF4G1, FXR1, ZMYM1, HSPB1, ATAD1, VPS50, RNF214, FAM111B, LSM12, RPL24, VIM, EPC2, PIAS2, RREB1, SNRNP40, NSD3, RADX, H2BC18, H2BC5, KLF3, MAFG, GATAD1, SAP30, ETV6, ZNF462, PIAS4, NACC1, IGF2BP1, PHF14, ZNHIT6, PNO1, XPC, FARSA, BMS1, SPRTN, POLR3E, ZBTB33, PHF20L1, CDK4, KAT2A, SAMD11, HIPK2, GATD1, ZNF518B, RPL17, RPS11, PLEKHA5, SKIL, HNRNPR, NR5A2, RPS16, NSMCE3, CHD9, SPEN, INTS9, CBX5, MIS18BP1, FOXM1, MACROH2A1, TOP1, NSMCE2, RPL12, ZNF518A, PCNA, RPS4X, MBD1, C6orf89, NONO, SF3B1, CELF1, SAFB, BRIX1, UBE2I, UTP14A, RPL5, RPL11, E4F1, C5orf24, SAFB2, RPL21, DYNLL1, RPL28, SPART, EIF4G2, THOC1, RPL3, CHD4, WDR6, ZRANB2, MYO1B, BCORL1, ESRRA, ILF2, CAVIN1, TOP2A, NCOR1, EIF4A1, RPL26L1, TYMS, RPL7A, LMNA, RPS10, GTF2I, NOP58, DDX39B, ZMYM2, ZNF24, ZMIZ1, ZBTB38, RPL13, ATXN2L, CCAR2, SETDB1, POP4, MYC, MORC3, SALL3, RNGTT, ELAVL1, BCL11A, INTS12, NPM1, PRPF6, RBM6, PPP2R5D, RUVBL1, ADAR, DAXX, SMARCE1, RPS7, BRD4, ARHGDIA, RAD51C, ATRX, RPS9, ZFP1, PDS5B, MATR3, TTF1, RPL6, TTF2, TARDBP, SF3A2, ZNF618, BRPF3, HMCES, ZBTB1, MYEF2, HNRNPH1, GAPDH, ZNF281, ISYNA1, ARC, MSL2, CDC23, FEN1, MKI67, AKAP17A, FGFRL1, RPS18, PTBP1, HDAC1, BRD8, MCM10, TP53BP1, USP7, PHF8, MTFR1L, GTF3C1, TRIM24, RPS3A, ZNF12, RPL10A, ARID3A, BCAS3, HCFC1, ZEB2, ZNF180, KDM2B, PRDM15, ARMC6, ZBTB20, RAD18, SMARCC2, THUMPD2, ARID4B, BAZ1B, ZBTB4, QSER1, ANXA5, UBE2D3, ZNF800, GREB1L, PML, UTP18, TRIM33, KRT8, RPL14, PAF1, PTBP3, BAG3, NSUN2, ZNF148, WDR3, ZNF483, TET3, PARP1, TOMM34, INTS4, MGA, CBX3, SATB2, MTA2, RPS3, ZKSCAN2, ADSL, MACROD1, AURKB, XRCC5, SCML2, BHLHE40, KANSL2, WIZ, ZNF609, EIF4A3, BRD1, SAP130, SLX4, ATF4, TPT1, ATE1, RANGAP1, CAV1, HP1BP3, E2F7, EHMT1, YY1, DHFR, RPL10, LSM4, NOP56, NAB1, BRMS1L, MCM7, TRIM28, RLF, RPL35A, NTPCR, ARL14EP, TRRAP, H2BC26, RPL18, GINS2, XRCC6
